Paper: PMC12325705
Gene lists read by software from the paper's tables and supplementary files (Rummagene). Names were converted to human gene symbols, whatever the organism studied; row order is not kept.

Column: 41598_2025_14105_MOESM5_ESM.xlsx-Sheet1-Supplementory_Table_S3_potential_targets_related_to_active_ingredients
Genes (705): CTSC, MAP2K2, PPIA, KAT2B, PPARD, PTGER2, CTSH, PHLPP2, ALOX15, GSTP1, MCHR1, CA4, MPEG1, PLA2G7, TYK2, MAPK14, S1PR1, LSS, SLC6A3, CA12, MAP3K5, CTNNB1, PDE4C, CA6, CD81, LPAR5, TDP2, ACP1, CASP3, PTPN6, ASF1A, RAF1, HTR7, JAK2, CYP19A1, CYP11B1, PITRM1, CHRM2, MAP3K8, S1PR5, NR4A2, CASR, GRM5, NUAK1, TYRO3, PTGER4, ALOX12, RPS6KA2, GCK, DGAT1, BACE1, MPG, HDAC2, PTGS2, GABBR1, TP53, PDGFRA, NAE1, MTTP, CTRC, IMPDH2, MMP14, NTRK1, ATP12A, ACACB, ODC1, GRM1, SPHK1, CTSA, CDK8, HSD17B1, NPY5R, SCN2A, MMP9, HCRTR1, KDM2A, FABP5, CISD1, TBXAS1, JAK3, KDM5B, LGALS7, AHR, FABP4, ADORA3, SLC6A9, ECE1, ESRRG, ABL1, MAP2K7, PLK3, CTSV, AR, F2R, HDAC11, MMP13, POLA1, NMUR2, TAOK3, GALK1, PARP2, PSMB5, ALDH3A1, HDAC9, DHODH, MGLL, PLAA, ADCY10, FGFR2, TTR, SLC6A4, PPARG, CXCR1, ELANE, MAPT, PTGES, FABP3, POLB, JUN, CAMK2B, CHRM4, CFTR, CFD, AKT1, PTK2, CYP2C9, C3AR1, NR1H2, PPP1CA, XPO1, STS, CALM1, DNM1, SYK, CASP1, NR1I3, CA2, TRPM8, MAOA, ALK, DHFR, SCD, FDFT1, AKR1B10, EGFR, LCK, EPHX2, PLEC, CTSS, ESR2, HRH3, CRHR1, MAP3K14, SERPINA6, HTR1A, CES2, NADK, C5AR1, CREBBP, BIRC2, MAPK10, CBR1, DAPK1, GPR52, HCRTR2, PPP1CC, GLI1, OPRK1, SOAT1, PDE2A, XIAP, GLRA1, KDM4E, GRM4, HTR2A, PIK3R1, PTPN13, CASP7, CLK2, CCNT1, LDHB, THRB, ADRA2C, TGM2, GPR35, PRF1, GNRHR, BMP1, ADK, GPER1, GAPDH, HSD3B1, PFKFB3, BACE2, DYRK2, CA1, SLC46A1, RELA, TAOK1, GPR4, PI4KB, CYP2C19, IDO1, HSP90AA1, PTGS1, DYRK1A, CSNK1G1, KIT, RPS6KA1, PIK3C2A, KCNK2, CA7, CCR3, IGF1R, CDC25A, HMOX1, IKBKE, PDE4D, PYGL, PAK2, RNASEH1, SRC, LGALS4, F10, GRK2, PAK3, PDE4B, MMP12, CACNA1B, RXRA, CHRM5, TNF, TERT, BRPF1, CYP17A1, PIK3CG, ERBB2, EPHB2, ADORA2A, HIPK3, CETP, PTGER1, MMP16, ADAM9, NEK2, AKR1C3, SLC27A1, PARP6, PTPN2, IRAK4, LGALS3, AKR1A1, ANPEP, MTNR1B, SLC28A2, G6PD, CALCRL, KDM5C, AURKB, CAMKK2, F9, KDM4D, MDM2, AXL, QPCT, PLAT, BCL2L1, APP, CHRM1, CPT2, FGFR1, P2RX7, CA5A, SLC6A2, PARP3, ALOX15B, MPO, NOX4, MMP1, GSTM2, GUSB, ACHE, FBP1, PTPRS, NR1D1, PIK3CA, SLC2A1, ST6GAL1, ROCK1, SCN5A, NR1I2, CLK4, HSP90B1, MCL1, FGFR3, SMO, XDH, PIM3, NR3C2, PPARA, BDKRB2, PGR, SF3B3, KDR, TAS2R31, CPA1, HTR2B, MAPK9, KDM1A, HDAC1, HPRT1, LRRK2, NR1H4, MTAP, STK33, HRH1, CDK4, AHCY, MAP3K7, LDHA, FCER2, GYS1, DUSP3, FOLR2, DRD4, LGALS8, LGMN, GABRA1, CD38, SLC8A1, KCNA3, PGGT1B, SLC29A1, MMP15, S1PR3, PRKDC, CYP1A1, PDGFRB, ROCK2, TUBB1, RIOK2, RBP4, ALPL, NPC1L1, OXTR, APOB, SLC22A12, EZR, TSPO, PDE4A, HDAC4, SPHK2, LIPG, PTPRC, GSK3A, COMT, FPGS, ITGAV, RBBP9, PRKCG, CCR5, GABRA5, TOP2A, TACR3, RXRG, HSD11B2, HIPK1, CYP11B2, PRKCH, CDC42BPA, MKNK2, CA9, CA14, PRSS1, CYP51A1, ALDH2, LIMK1, PABPC1, PREP, SORT1, MAPKAPK2, SLC5A1, CTSB, MPI, CDK6, PIK3C2B, GABRA3, TK1, PTPN11, PLK1, SLC5A2, CYP3A4, TRPA1, PTGIR, SGK1, ADAM17, DUT, KDM4A, PDE8B, DHCR7, GPR183, CTSG, NR3C1, MST1R, CSF1R, ENPP2, BRAF, CPT1A, NQO1, OPRD1, CASP6, MAPK1, RGS4, FLT1, ADAMTS5, FADS1, MMP2, FOLR1, RET, TRPV1, ACVRL1, TYR, PDE5A, PDE10A, CMA1, ALPG, WEE1, AKR1C1, CTSL, MIF, CCR4, UQCRB, PDF, LPAR2, CYP1B1, CDC7, HDAC8, CASP8, IGFBP3, GART, PRKACA, ESRRB, FAP, CPB2, HDAC6, PDE3A, NAMPT, PON1, TUBB3, PLAU, CNR2, MC4R, NQO2, AMPD3, RPS6KA3, CXCR2, PRKCZ, MAP4K2, CHRNA7, HDAC7, HDAC5, ADORA1, HIPK2, CDC25B, DRD2, CLK3, KMO, ACE2, MGMT, LGALS9, CDK5, PLG, ARG1, HMGCR, CSNK2A2, NPBWR1, KDM3A, LPAR6, PRKCE, PIM2, PYGM, MGAM, MMP25, THRA, ACE, FLT3, VDR, ADRA2A, DAPK2, CA13, HDAC3, ADAMTS4, AKR1C2, KCNA5, SHBG, APEX1, CSNK2A1, HPGD, ESR1, PLK2, MBD2, FABP2, STAT3, LGALS1, COXFA4, CYP2D6, MERTK, SOAT2, SCN9A, PRKCD, AMY1A, ACACA, HCK, CXCR3, SIRT2, TNKS2, PGK1, LNPEP, KCNMA1, HTR1B, DAO, HSD17B2, CDK1, LIMK2, MME, ADRA2B, ALB, KCNH2, FABP1, HSPA5, MKNK1, MET, TACR1, IMPDH1, LTA4H, MAOB, PDE7A, AVPR2, TNKS, BCHE, MTOR, PIM1, ALOX5, PRKCB, PPM1B, TGFBR1, TEK, KDM5A, SAE1, FFAR1, NOS3, ABCG2, HPGDS, HIF1A, CSNK1A1, INSR, HDAC10, KDM4C, PIK3C2G, AVPR1A, FASN, TYMS, IL2, HSD17B3, WNT3A, PARP1, PTK2B, F2, EPHX1, MAPKAPK5, PIP4K2C, EPAS1, RIPK2, CYP1A2, MTNR1A, DAPK3, EIF2AK2, DNMT3B, GLO1, SREBF2, PIK3CB, SMARCA2, PTPN1, PRKCQ, CA3, PLA2G2A, KIF11, CHEK1, GRK6, RPS6KB1, NOS1, ALOX5AP, MAP2K1, VCP, PTPRF, FAAH, CHIA, F3, TLR9, FLT4, SLC19A1, ABCC1, ADCY1, HTT, CPB1, SLC1A3, HTR3A, NOS2, CYP24A1, NLRP3, PAK1, ADORA2B, DYRK1B, MAP3K19, NEK6, MMP8, DRD3, GSK3B, ABCB1, PDPK1, MAPK8, KDM6B, MMP7, AURKA, SIGMAR1, ESRRA, ITK, PLK4, EGLN1, RORC, TBK1, GRIK1, MMP10, GCGR, UGT2B7, ADAM10, HSD11B1, ATIC, CHRM3, PTGDR2, PTP4A3, PLA2G1B, SRD5A1, ERCC5, TAAR1, REN, ERN1, TLR7, IDH1, TXK, PIK3CD, MMP26, CLK1, CTSK, BCL2, CCR1, CTSF, NR1H3, FEN1, MYLK, CDK7, TOP1, GPBAR1, SQLE, IKBKB, MAPK3, S1PR4, SLC13A5, P2RX3, MMP3, HRH4, EIF4A1, BAD, CHUK, ASAH1, EP300, GABRA2, SIRT1, PKN1, TTK, ACLY, DNMT3A, CDK2, CSNK1D, AKR1C4, PDE3B, PDE9A, OPRM1, PAM, CA5B, NR4A1, CNR1, AKR1B1, HSP90AB1, FTO, PDK1, CDC25C, JAK1, PRKCA, EDNRA, TRAP1, HTR2C, RORA, HTR6, HSF1

Column: 41598_2025_14105_MOESM6_ESM.xlsx-Sheet1-Supplementory_Table_S4_potential_targets_related_to_ITP
Genes (633): NLRC4, FADD, MAPK1, SBDS, KMT2D, IDO1, APRT, HOXA5, TIMP3, ADAM10, SRF, GATD3, CCL5, IFRD1, KDR, CHD8, PTPRJ, ADAM17, MRC1, TNFRSF4, DCLRE1C, LOC102723407, ADA2, LOC102724971, SCAMP2, NLRP3, CDH1, RTEL1, PRAME, KMT2C, TNFRSF1A, IL4, IL22, CD38, NOS3, GFI1B, GZMM, WAS, CCL18, TG, DCK, NSD2, FGF1, RASGRP2, TUBB, NSD1, TGFB1, CDK5R1, DLL1, RUNX3, TNNI3, MPL, SLC44A4, HLA-DRB4, MSC, EHMT1, INSRR, HSPH1, TP53, HUWE1, ADRB3, HLA-G, NHEJ1, IL10RA, EPG5, HPSE2, TFR2, IRAK1, IL23A, GGH, CTSL, TFRC, MNAT1, ADSL, CD4, EBF3, RO60, TASP1, RAG1, MIF, NLRP6, SMAD7, CD19, CXCR5, FCGR2A, IKBKG, TNFRSF8, TNFAIP3, RBM8A, HAVCR2, GGCT, NFKB1, ICAM1, HLA-DRB3, SIAH2, RHBDF2, BMP6, SELPLG, HFE, MAGT1, SCN4B, IL7R, DES, TNFSF10, KIR3DL2, BCL2L1, SOCS1, SLC7A4, IL2, HLA-DQB1, PROS1, CD55, ICAM2, CXCR4, IL9, F8, FCGR2C, DPY30, EBI3, INVS, F7, IL33, LAIR1, CD44, CARD9, CPB2, TBX1, TLR2, CDKN2B, LGALS9, CASP9, PTPRC, IL1B, RFXANK, MECOM, TLR5, GPT, FCER1G, HOXB4, TOM1, IKZF1, HMGB1, IL2RG, ANXA5, FCN2, MMP9, CD34, MYB, DNMT1, KITLG, NRAS, CD28, GDAP2, ABCB1, LUC7L2, RBM45, GEM, MBD4, SEMA4D, CD3G, HIF1A, CX3CR1, ENG, EPOR, BAD, DKC1, IL2RA, PRKCD, HAMP, ICOS, TNF, TNFRSF13C, SAT1, CP, IL18R1, CD83, CAMKMT, MBL2, THBS1, VEGFC, B3GNT2, CAPN1, F10, TPP2, ANKRD36C, IL3, LBR, TBX21, LTA, CCR6, AHCY, CCL2, WDR5, ST8SIA2, FCGRT, TBC1D9, SIGLEC5, HAVCR1, NPPB, F13A1, F5, DNMT3B, TGFBR1, GALC, KIR2DS1, MUC1, RNF112, TNFSF13, EPSTI1, APOA1, GPR162, ABO, PHF21A, F3, PDGFB, TPO, ENTPD1, PPIB, FLNA, IFNA2, MEFV, C3, DPP4, CASP8, CD80, CNR2, IL27, LAT, STS, H3-7, PTGS1, IL1RN, GATA3, HPRT1, STIM1, CRP, PLAT, SETD1B, ENAM, IL17A, TLR4, CCL11, CASP10, CD68, ANKRD26, CFI, SH2D1A, TAF1, CD47, SELP, ITK, NRP1, IL7, STAT5B, SEPSECS, MRTFA, IL17F, TIMELESS, IL1R1, TIMP2, OPTN, IL13, RORC, SETD1A, CSF2, MDM2, MALT1, PLG, ATG7, GP5, PPIC, SYK, CSF1R, PDCD1, FCGR1A, CARD11, RELA, ACP5, RALA, TNFRSF17, SLC17A5, CXCR3, HPSE, HOXA9, IDS, PRTN3, RFXAP, IFNB1, RAPH1, DNMT3A, NR4A3, DEFA1, SUB1, TIMP1, IL5, IL6, ANKRD11, SIRT1, RB1, TNFRSF11B, NAP1L1, KDM4C, SNCA, CAMP, POMC, IFNG, GATA2, SERPINE1, ACP1, CIITA, PGR, STAT4, CCR3, MBD2, PPBP, ANP32B, IFNA1, THBD, JAK3, PECAM1, NFKB2, ACTC1, CXCL8, CCNC, CSF3, TLR7, RFX5, TRPM8, ARHGEF5, IL18, TMPRSS6, PIK3CD, RPS19, TCIRG1, ZFPM1, THPO, SLFN14, KIR2DS3, CD36, SMPD1, KDM6A, NUDT15, KLRD1, CTPS1, HSPD1, ETV6, GP1BB, F2R, CD72, CCR2, GATA4, CD79A, DIAPH1, IRF2BP2, MASP2, CXCL10, GP1BA, TLR9, PAXIP1, STAT1, PYCARD, DSG1, CLEC1B, BCL6, DECR1, KRT7, CD52, CCR5, HLA-B, JAK2, HMGCR, SAMD9, IL4R, TCL1A, LRBA, TUBB1, FCGR3B, CSF1, CXCL13, NCOA6, SLC40A1, CXCR6, TGFBR2, OXT, GP9, IL2RB, IKZF5, CD70, ZIC3, ITGB3, NOTCH3, MAP6, SERPINF2, ASH2L, AR, ISG20, PRB2, TRPM3, HP, HJV, KIR2DL3, CD8A, COMMD3-BMI1, ANXA1, CD40LG, TNFSF4, ETS1, SERPINC1, CREBBP, ELANE, IRF6, LEP, F2RL3, C19orf81, KDM1A, ITGA2B, CTLA4, DYNC2LI1, GP6, PAGR1, IL21, IL11, PNP, NELL1, VTN, SBF2, PTEN, CD46, CFHR2, CFLAR, HLA-DRB1, SST, ABCC8, U2AF1, CD86, PRKACG, CR2, ACSBG1, BMI1, DDX5, PTPN22, CHD7, VNN1, MICA, TRIM21, PRF1, RBBP5, GRN, ITGA4, TBXT, NIPBL, SPN, SLC25A13, DNTT, TRIT1, IL1A, ADAMTS1, NKX2-5, IGH, GZMA, IL18BP, PGM3, ABCG5, MT-CO1, F9, PRNP, DEFB4A, RUNX1, NBEAL2, NPHS1, MPO, HOXD13, FASLG, TNFSF12, ZAP70, CASP3, PPARG, ROS1, TSHZ1, DGKE, NEU1, SCAMP1, FGF2, RSPH14, BAX, C1S, ICOSLG, MRPL28, KRT20, JAG1, BID, IL12RB2, TNFSF13B, ASGR1, ZBTB24, MS4A1, IL10, GZMB, TNNT2, CAPN2, HES1, RHD, CXCL16, CFH, INTS4, AK2, CFC1, VEGFA, EPO, ISG15, DEFA3, ZNF85, RECK, HLA-DPB1, KIR2DL2, ARHGEF1, SELE, GCHFR, RASGRP1, CDKN2A, IL15, FTH1, OR5H6, CXCL12, EDN1, MYDGF, GATA1, CD81, CXCL11, PHF8, BCL2, HOXA11, EPHB2, TRAF6, FCGR3A, FAS, HLA-DOA, KDM6B, HLA-A, TERT, CD40, NFE2, CTNNBL1, MTHFR, KRAS, FLT4, CDCA5, SMARCA4, ADNP, CABIN1, POFUT2, VWF, CFHR5, CD5, IRF4, NOTCH1, P2RY12, PTGS2, IKBKB, HBG2, MT-CO2, IL16, CD69, PF4, FKBP5, ADAMTSL1, NOTCH2, ADA, ALOX12, CD9, ITGA2, STAT3, F11, SLC11A2, TNFRSF13B, SMAD4, ACTN1, KIR2DS5, PANK2, VIM, RAG2, CYCS, BCL10, EP300, CD274, CALCA, RAP1A, NR3C1, ADAMTS13, NCAM1, CANT1, NXT1, S100A8, CFHR1, P4HTM, APOH, KIR3DL1, F2, JARID2, WDR82, CFB, TBX20, KMT2B, MAPK8, KMT2A, ALB, TBX5, CASP1, EZH2, FGA, IL23R, ITGAL, DIPK2B, CD59, FCGR2B, MYH9, FOXP3, H2AC18, DCAF17, KDM5C, BCL2L11, ITGB1, MACROD2, KMT2E, UPK3B, IL12A, VDR, HRAS, IL17D, DOCK8, KIR2DS2, CUL9, IL37

Column: 41598_2025_14105_MOESM7_ESM.xlsx-Sheet1-Supplementory_Table_S5_Common_targets_related_to_active_ingredients
Genes (85): PIK3CD, STAT3, KDM4C, TGFBR1, CREBBP, DNMT3B, ITK, FLT4, TUBB1, CTSL, MMP9, ADAM10, PTPRC, PLG, KDR, CNR2, KDM6B, ALB, KDM1A, LGALS9, KDM5C, PRKCD, F10, STS, TLR7, CXCR3, PRF1, TLR9, MPO, EP300, JAK3, ELANE, BCL2L1, CASP3, MDM2, SIRT1, DNMT3A, ADAM17, CD81, MAPK1, IL2, F2, CASP8, ALOX12, F3, VDR, IDO1, PTGS1, CCR5, RELA, HPRT1, CSF1R, CCR3, F9, MIF, JAK2, SYK, MBD2, PGR, NR3C1, TERT, NLRP3, ACP1, BCL2, TNF, HMGCR, RORC, PLAT, F2R, AHCY, HIF1A, IKBKB, CASP1, PTGS2, BAD, CD38, EPHB2, NOS3, MAPK8, AR, PPARG, CPB2, TRPM8, TP53, ABCB1
